Paper: PMC3323305
Gene lists read by software from the paper's tables and supplementary files (Rummagene). Names were converted to human gene symbols, whatever the organism studied; row order is not kept.

Column: jcbfm2011147x1.xls-Suppl_Table_1_JCBFM_review_v2-Gene_Symbols
Caption: Click here for additional data file
Genes (7): SLC25A4, VDAC1, VDAC3, TSPO, ACBD3, TSPOAP1, VDAC2
